Paper: PMC5799303 (part 2 of 6)
Source: Rummagene, which extracts columns of genes from supplementary tables. Genes are given as human symbols even where the study used another organism, and not in the table's order.

Column: 41598_2018_19627_MOESM3_ESM.xlsx-S3_3R4F_48hrs_pFDR_05_FC_1_5-Unnamed_1
Caption: Supplementary Tables S1 to S12 and S14 to S20
Genes (1927): TPM4, VASN, ROS1, BEST1, UNC80, CCND1, RRM2, ANKRD22, PRR29, RPS27L, RNF223, ZNF185, MMP24OS, TCF4, ELN, RNF103-CHMP3, SORD, CXCL2, CHML, ADGRL3, TIMP3, TGFB1, ALDOB, FAT4, SCHIP1, ADH1C, GADD45A, RASGRF2, ANKRD18A, SPARC, IFITM10, FEZ1, EFHB, PSTPIP2, SHISA2, KCNK5, DYNC1I1, PRRG4, DUSP7, RGS9BP, ATRNL1, CTH, CLXN, PCSK6, HMGA2, ISG15, RNF150, AASS, GRK5, SLC16A4, MAP4K4, HAGHL, ADTRP, FST, IPCEF1, RELB, DEFB1, ZFP69B, CDCA2, COQ8A, GJA4, ATP10A, LRRC26, TRPC6, TNFSF9, FN1, FOSL1, CDC20, PLXDC2, ABCA5, POLN, FZD7, RIPOR3, GLI1, SLC7A11, CD55, CNGA1, MTHFD2, SLC2A4, SHISA8, FGFBP2, TSPAN7, NHSL2, ZNF385D, GAS1, SDF2L1, FBLN1, PRRT1B, CYP4F22, SLC50A1, IRAK1, TMEM37, FUT3, ITGB7, SPATS1, CSTA, TNFAIP6, HEPH, TEKT1, TMEM232, AZU1, UGT1A8, NKX1-2, HCN4, FMO5, TROAP, WDR86, SERPINB13, EXOC3L4, DMRT3, TRIM55, COL4A2, ZMYND12, PCDH19, BPIFB1, CDKN1A, MBOAT1, FERMT1, NR1D1, ACP7, CHAD, BTNL9, CCDC17, SPRY4, SLC38A4, TTC16, CRACD, ZNF709, MAPK15, TRMT9B, GALNT18, SPEF1, NIPAL4, ABLIM3, PLEKHB1, SHE, KIF20A, DOK7, CAP1, ETV4, SLIT1, DSG2, PCK2, GARIN4, IGFBP6, TIMP1, SLC10A5, CA11, CIBAR2, ANGPTL4, PCP4L1, SPTBN5, DUSP4, IRS2, PDE8B, USP46, KRT75, RAB9B, NTAN1, C7orf57, PLK1, SCD, LGR6, TMEM92, UNC5B, FERMT2, MSMO1, TFF1, KLHDC7A, TMBIM1, RBMS3, MTARC1, PRSS3, BTBD3, PTCHD4, LRRC46, GPR83, MPP2, QPCT, LRRC51, ARHGAP11A, JAG2, DUOXA2, MGAT3, HLA-G, IL17RB, ADAMTSL4, NID1, CFAP70, HCLS1, PDP1, GPR85, HDAC9, AIFM2, IVL, MDFI, CYP4Z1, MAN1C1, MMP10, NDC80, SCNN1G, STC2, TENM4, DIRAS2, GALNT8, MYCBPAP, B3GNT8, RAD51AP1, ABCD2, CRCT1, CKB, TNNT1, LIFR, KIF24, TGFBI, CRYBG2, PNMA6A, RNF157, MEF2C, EPSTI1, ALOX15, BFSP1, ANGPT1, KIF4A, HS6ST1, FBLN2, SERTAD4, S100A14, PCDHB1, RERG, SLC47A2, S100A4, SSPN, IRX6, CYP4X1, ARHGEF33, NUDT17, NGFR, TMPRSS11A, LDLRAD4, BMP2, PRRX1, ELOVL6, NRG1, IL7R, C6, DACT1, ANG, PHLDB2, PDGFD, SESN2, PLK4, RNASE1, E2F1, HLF, EMP1, LPAR5, DNAH6, SRPK3, DMRT1, MMP28, CNTN1, HS3ST1, CFAP43, HSD17B1, SH2D3A, POLQ, CD4, C5AR2, CHRNA6, TTC21A, WFDC6, LETM2, IGFL3, SLC22A17, COL3A1, PLK3, IL23A, TNFSF4, ANPEP, WNT4, CSPG4, DCLRE1C, MMP13, ICAM1, KLRF1, KNL1, MCIDAS, ARHGEF4, CSF3, F2R, GPR155, LPXN, PSG4, PDE4C, FAR2, SLC6A16, SLC4A8, GALR2, HSH2D, KRT4, CH25H, SDCBP2, CFAP107, CUX2, ADGRL1, FAM131B, MAPK4, SCN2B, ABCG2, CCN2, MAFB, VEGFD, PAPSS2, PLEKHG2, RAB3B, GASK1B, GAS6, EYS, KLK6, KCNA2, SCGB1A1, JOSD1, OLFML2A, CAPS, RSRP1, LSAMP, APOB, CENPI, TUBA1C, SERPINB11, AQP4, ABCC3, PDZD4, GMPPA, OIT3, DKK1, BEST4, SDC2, GADD45G, SMOC2, VWC2L, CYP51A1, PJA1, IL1R2, GPSM1, ZNF780A, CLIC5, PPP1R14B, HOOK1, VTCN1, MMP1, PCDHGA10, RETREG1, CD38, SERPINA3, ARRB2, MFAP4, COL4A4, ANKRD18B, SACK1A, MOCS1, RELT, RARRES2, DNAH3, AKR1C1, LCN2, TMEM45B, MRC2, VSNL1, PDCD4, TM7SF3, TCAF2, TMC8, MYRF, IL31RA, CDHR3, ROR1, PLPPR3, ESCO2, EGFL6, SOX6, PRR15L, GXYLT2, CARD9, ROPN1, ATP2A3, PPP1R18, CFAP69, ERICH5, PRKCB, COL4A6, ELFN2, RDH10, SHF, FOXI3, BDNF, KBTBD8, CNTNAP2, MMRN2, DNAI1, ACACB, SCN4B, KLHDC8A, SPRR3, RNF182, CDH23, CIMIP2B, TMPRSS3, GDPD3, MTFP1, VEPH1, SOX5, FLNC, CTSB, NWD1, ST8SIA4, LMO2, MCTP1, ZDHHC11B, PTGES, ELOVL7, HSPA6, ANKRD36C, DPY19L2, CXCR4, ADM2, ALDH1A3, BRME1, PRKAR2B, DNAJB13, PHLDB1, STEAP3, PRR5L, SYT2, CFAP157, CNGB1, ADH1B, ABCA12, HNMT, HKDC1, TRIP6, IGFBP3, SLC9A3, OR7A5, FILIP1L, SFRP1, MYLK, IGFL2, WDR54, NUAK1, KRT33B, CFAP299, C21orf58, WDR49, TMEM26, EFNA5, HSD11B1, TMEM156, HEYL, CEMIP, SLCO4C1, IDO1, SLC13A2, CRIP1, ZNF442, TOP2A, FEZF1, BCL2L15, HGD, TFDP2, BIRC3, CCNA2, SLC16A14, TMC1, GCHFR, HEATR9, KCTD7, DRC12, FIGN, CFAP73, SH3TC1, KMO, ANXA9, TNS1, DMD, SH3BGRL3, AQP10, CDC42EP2, C17orf114, SELENOP, KLHL6, MCAM, DCLK1, TSPAN12, FAM107A, FADS3, MAL, SERPING1, EPHX2, SRD5A3, RND1, CYBRD1, HBEGF, INSYN1, FSD1L, CAPN9, TACR1, PTGFR, BEND5, HTR3A, SLC5A5, ENPEP, H4C9, H1-0, CHI3L1, FNDC4, RINL, TCHH, PRSS22, SQSTM1, CPA6, DNAJA4, OGFRL1, VSIR, CAVIN2, MICAL2, SLC16A11, HOXB1, PRC1, PRSS12, CELF2, ASF1B, LRRC4C, CNGA3, ALDH1A1, TMPRSS11F, GRM7, DPP10, STC1, PTPRQ, NLRP14, ZDHHC14, RARB, CA2, CCNB3, CCDC190, WNT16, POU2AF1, MAPK11, RPTN, DLGAP5, SPIN4, TUBB6, TSPAN2, CPS1, SLC9A9, NRTN, TRAF5, SLIT3, GLS, CNTD1, LOXL4, GPCPD1, SLITRK6, CDHR4, GNG4, IL5RA, ULBP2, METRNL, DCST2, SHISA6, MACROD2, COL21A1, EDIL3, BMP6, GLT8D2, STEAP1B, TRPV6, MAP2, CSF1, FHIT, SERPINB2, NEFL, BBC3, LIMS3, TNFSF12, PHLDA2, LAMA3, PKIB, ASPM, DLL1, SELENBP1, RHOD, SH3TC2, PLPP6, LRP5, RGS4, PTTG1, SPRED2, PPARGC1A, SEC61G, HS3ST4, NTRK2, ADGRF1, SRL, SDK1, ACKR3, LRRC18, FBXO15, C1QTNF12, RIPOR2, PEG10, PCDH9, FAM47E, NGB, CAMKK1, STK36, PCYT1B, COL5A2, SV2C, LRRC39, GAL3ST2, COL4A1, PSMC3IP, ATP13A5, DLC1, IL12A, BCAM, ABCC4, COL5A1, HS3ST2, CHP2, DNAH1, SCNN1B, CLDN8, UNC13D, DGLUCY, KIF21A, G0S2, KIFC1, BIRC5, LRGUK, PAMR1, CDK1, CLCF1, TMEM45A, TLL2, EVA1A, SGCD, TNNI2, GRB14, EPHA4, PRICKLE2, GDF7, USP51, KLK13, DDIT4L, ERO1A, SLC7A5, ADAM19, OTUB2, SPRED3, ADAMTS3, GALNT12, AQP7, PON3, SEMA3E, CYP24A1, HSD11B2, SH3GL3, CD36, TRIP13, KIF2C, IL16, ERRFI1, CPQ, HR, IL17C, ZNF703, IL6, SELP, IL33R, PLEKHD1, HSPA2, FZD2, OAS3, DOCK10, RSPH9, PAPPA2, LMNA, KIF14, SEMA7A, DNAH12, S1PR5, MRAP2, CXCL3, KCNMA1, SLC22A4, EFCAB12, PTPRZ1, COXFA4L3, PITPNC1, PODXL2, CCDC102B, LY6K, CLMP, PAPLN, FAM171B, MYOT, ADAM22, PCDH7, TMOD1, GLI3, SLC16A9, SEPTIN3, HMGN3, PPM1H, ZNF853, MXRA5, WNT5B, MB21D2, SCGB2A1, STOML3, PIK3R1, CPVL, ZNF648, SLC2A6, SAMHD1, DCHS2, KRT23, PLA2G4E, STK10, TTC13, KCNF1, MLKL, LMO1, CKAP2L, ST8SIA6, SLC7A8, IVNS1ABP, ADCY2, SEMA3B, TPRG1, NTM, PROS1, TYMS, LMNTD1, INPP5D, HEY1, SCUBE3, SMIM31, TRHDE, SULF2, FOXM1, DRD1, MAMDC2, ECRG4, KCNS3, KLRG2, MMP7, LAMB2, CCL22, ALOXE3, TRIM9, C19orf33, ID3, G6PD, CEACAM1, HMMR, KCNAB2, DRC3, SYNGR3, KCNJ5, APELA, ANK3, S100P, EPGN, SLC46A3, GPER1, TNC, AREG, REEP1, NCBP2L, NOTUM, CES1, OAS1, SEC11C, PRKAR1B, ADAMTS12, CACNG4, DYNLT5, NCCRP1, ARHGAP28, TLE6, PNPLA3, SHROOM1, BRINP1, SVOP, PDE11A, SNCAIP, RAD54L, ZBTB16, CDC45, KLK12, LAMB3, GGT1, POC1A, CEP55, CFAP221, PRSS8, ALDH6A1, MMP19, KDR, TPM2, TREH, ANKH, GULP1, SRPX2, VNN1, LRRC66, AOX1, DPYSL2, KNDC1, HJURP, NEXN, NOX4, NRP1, RASL11B, AGR2, TUBA1B, SERPINE1, GDAP1, AXL, SLC47A1, COL12A1, EFHD1, DAPK2, CFD, AEN, CFAP44, NHLRC4, HILPDA, MMP3, ZC3H12B, TESMIN, ISG20, TNFRSF11B, TMEM213, IQUB, PLEC, ASNS, AGMAT, INPP4B, RAB38, H1-2, STXBP6, FSCN1, NEU4, APOBEC3A, FAS, SOSTDC1, CCDC80, DEGS2, EEF1A2, PRKN, CCDC81, SLC6A15, ABCC6, NFKB2, RPS6KA5, FBXW9, PLA2G4C, EMILIN2, SLC9A2, ADAM12, LRP1B, TNIK, ATP8A1, CNTF, ATF3, SPDEF, MAD2L1, HYLS1, PHYHIP, CALD1, RBP1, ANKUB1, JMJD7, LTB4R2, SNTG2, H2BC14, CAMK4, ROBO2, YPEL2, PAK5, DSCAML1, CSGALNACT2, KRT78, CFAP47, CACNA1D, PRKCA, DUOXA1, ADAMTS1, PDK4, MTURN, CYP1A1, CLU, PLXNA4, CYP1B1, BUB1B, DNAH9, IL36A, DNAH7, CROCC, HES5, PLCB4, PLEKHS1, SCEL, PDZRN4, TEKT2, LHFPL2, FLRT3, RASD2, CYP2W1, OTOP2, PIP4P2, MYB, CXCL8, TMCC3, ADH7, S100A9, CHDH, SLC26A2, SLC19A1, FOXA3, COL8A1, CCDC180, SCN9A, NR2E3, CDC25C, SLCO1B3, RARRES1, C10orf67, DNAH5, FABP5, ERV3-1, C11orf16, PTPRH, PRODH, LGR4, SAXO1, SALL2, SLC29A1, TFEB, PPP1R15A, HCAR2, SULT1E1, TYMP, MKI67, CEP15, KCNC4, KIF18B, TMPRSS11B, MXD1, SYTL5, ARHGAP6, TNFRSF10A, MYO1C, CCRL2, CDC20B, SAA1, TMT1A, DNAH10, LOX, WNT10A, C11orf24, NCF4, PTPRS, GSTA4, SMIM5, CDKL1, DNAAF8, SPAG17, SHOC1, ZFP36, KIAA2012, AJAP1, TP53AIP1, ARHGAP33, SERPINA5, CCL20, TNFSF14, ARK2C, RAB32, TINAGL1, ECM1, ANOS1, TGM7, ZNF628, DPYSL3, NPR2, FAM111B, ODAD2, CYP2A13, IL1B, GAS2L2, DCDC1, ALKAL1, CSRNP3, CLEC7A, F3, FOXE1, MBOAT2, SLC7A2, LYPD1, AMTN, HMOX1, CIT, DLG2, NUF2, GTSE1, AADAC, SCGB3A1, NEURL1B, MYO7A, ABCA13, TMEM67, CFAP65, MUC5AC, DNAH17, TFCP2L1, CYP2A6, IL36G, SLC34A3, IL1RN, GJB6, MUC20, MYRIP, CYYR1, ABCD1, ID2, EREG, PEX5L, CNNM1, SH2D5, KIRREL3, FAM216B, SPINK1, HCAR1, RASSF4, BOC, CALHM5, ITPRIP, GRM5, GALNT5, CCNB2, SLC6A2, TSPAN6, AGBL4, NEIL3, GOLT1A, CLDN14, ARRDC2, CDH13, PRRT2, SVOPL, PHEX, SYNGR1, LYZ, GMNC, GPNMB, CFAP97D2, NEURL3, TMEM64, MYCN, LRRC59, P2RX7, WNT7A, MAFF, FGF1, ERMN, NHS, MFSD2B, PALM, NEGR1, CCDC74A, TIAM1, UBXN10, IRAK2, ADH4, TTLL6, CLDN11, ZNF652, TMEM190, MSLN, LMO7, FSTL3, MB, CBLC, TPM1, SLC8A1, ARHGAP30, PSAT1, DACH1, HPGD, TMC7, TTLL9, ADARB2, FGFR3, TAGAP, ADORA2B, FOXRED2, APOBEC3H, CERKL, LRRC17, PAG1, NLRP10, FAM53A, EFCAB6, PDE5A, DDX60, DNAI2, ADM, CECR2, ELMOD1, PRICKLE1, SEMA3D, MMP12, LMCD1, ELAPOR1, SMTN, MYBL2, HOMER2, P2RX6, ODC1, ACSS1, ZBED2, SKA3, MRGPRX3, TMPRSS7, SFN, NUSAP1, NCAPG, CYP2F1, LRRK2, TENT5C, PLAU, IL36RN, FAM219A, LRP4, CFAP52, MAN1A1, FIBIN, DNAAF6, SH3RF3, GTPBP2, DRAP1, EPPIN, PTGS2, DNAH2, THBS1, MYD88, HMGCS2, BUB1, EPHB2, ROPN1B, COL4A5, ARL4D, GRAMD2A, ACAP1, HECW2, SOCS3, IL24, PALMD, OASL, PRDX6, NCKAP5, RHOU, LY9, UGT1A7, DAPL1, ARSI, SYT7, ALPL, TNIP1, RNASE7, GPR37L1, P2RY1, TFRC, HROB, DYNLRB2, TPCN1, NLGN4X, COL6A6, ADAMTS7, SDK2, SPC24, SELENOW, SLC9B1, DPP4, RAB7B, SEMA6A, TRO, LRRC71, RASSF2, CPLANE1, GSTA2, ACSM3, UBQLNL, AKAP6, MEGF10, ATP12A, TNFAIP3, CCDC187, NINJ2, GALE, VAV3, KLF4, MTMR10, HDAC5, ITGAV, PWWP3B, S100A7, CRYM, DIO1, RASAL3, RORC, HMGA1, PLLP, CYP2B6, KREMEN2, GALNT3, GPR37, PADI2, DGKG, CCDC78, STAC2, HOPX, PLAUR, PPP4R4, FOSB, FSIP2, LMOD1, NOS2, TRIB3, PTPRD, DOK6, ARL4A, MICA, GOLGA8G, EIF6, SLC28A3, NPIPB11, EGLN3, EHD2, SDSL, COL2A1, FLACC1, RSPH10B2, NAMPT, CHI3L2, CENPF, PALM3, AQP1, FAXDC2, ALPK2, KRT6B, LRRC74B, KLHL41, E2F2, MYEOV, TLR4, POU2AF3, PRDM1, KCNJ16, TEKT4, HSPB1, RNF207, ZNF124, CEACAM6, GRHL3, VRK2, TGM1, ADAMTS9, GPAT3, KCNB1, GHR, MROH6, SECTM1, PANX2, MXD4, DOC2A, SCG3, OLFML3, NCAM1, COL1A1, PRLR, C4BPB, CRTAC1, RHCG, RTL5, CYP26A1, SPATA12, KLF2, ICOS, SH3BGRL, ROBO1, VWDE, STRIP2, RTN4RL1, BCL2A1, MPPED2, ZMYND10, LGALSL, ZNF69, KIF15, C14orf132, SKIDA1, SLPI, PSAPL1, HTR7, EFS, PITPNM2, HS3ST6, APOE, MCF2L2, CD63, CDON, OR7C1, RASGRP1, GEM, MT1X, GCAT, TMEM212, P3H2, SNED1, GSTM2, CEACAM19, ITGA4, TUBB, BTBD19, CEACAM8, SQOR, NCAPH, SALL4, FAM13C, SCPEP1, IGFBP5, TNFRSF10C, CEACAM3, FABP12, CDC25B, SGTB, ATP1B3, DTHD1, IL1A, SH2D1B, PPP1R3C, PROCA1, MALL, TNFSF10, SAXO2, AGBL2, DDO, DTL, RFLNB, AXIN2, KATNAL2, TXNIP, PNMA8A, PIWIL2, OMD, SOX15, RHOV, COL18A1, EIF4EBP3, NT5E, PLEKHF2, PLEKHN1, BCL3, C11orf52, CSF2, LAMC2, LDLRAD1, KIT, ODAM, REN, PTPN22, HSD17B13, UCHL1, ZMYND15, SCN1B, RSPH14, ZNF396, PIF1, COLEC10, RET, CNTNAP3C, AURKB, PCSK1N, TCN2, WIPF1, MT2A, DUSP5, ELFN1, IGSF10, EPHA7, LAMP5, MMP9, CMTM7, NAV3, DSC3, ACTBL2, NFASC, KRT40, PDE1C, IL19, DUOX1, NOX1, APBA1, CIMIP6, CHPT1, S100A12, RNF152, CCNB1, INF2, SLC25A36, CCDC85A, FXYD5, NKAPL, EPHX3, LMNB1, CSRNP1, TMSB10, NMB, UMODL1, HIF3A, ENTPD8, PLEKHG4B, LBH, YPEL1, FGF2, MANF, TGFA, S100A16, HMCN1, CDH24, CTSV, YBX2, DYNLT4, CHAC1, ZNF488, GPX3, MYOM1, AK8, IL11, SYT8, SPRR1A, MYO3A, AMOT, PPP1R16B, TNS3, CEACAM7, OR1M1, SULF1, MAP3K8, ZNF20, GNMT, CTSF, UGT8, CRYBB3, DIAPH3, PORCN, RBM20, NPSR1, GLI2, SMAD9, OLFML2B, CFB, RCOR2, MS4A8, BPIFA2, SERPINF1, FRAS1, ANLN, C22orf15, ADAMTS15, CAPN14, CNTN5, NPNT, TFPI2, SYNE1, RASAL1, MDK, ZG16B, SAMD5, ATOH8, CCDC200, RUNDC3B, NEXMIF, CKAP2, PIMREG, PXMP4, EPHB6, EPAS1, HRH1, FAM20A, WNT3A, BLVRB, LEF1, RHOC, SLC10A1, KDM8, STK32A, KRT5, DDIAS, TUBB2B, DAAM2, LAG3, GIPC2, UBE2C, SLC40A1, LINGO4, SLC4A4, GAL, H4C1, TNFRSF12A, LY96, GPR162, CEACAM5, PPM1L, SSC4D, SLC11A1, DYNC2H1, STARD9, COL22A1, CD86, GDF15, TUBA4A, ERCC6L, LIF, SPOCK3, OSBPL6, HHLA2, OIP5, SLC23A1, GSTA1, HSPB3, APBB1, KIF19, UPP1, HEG1, BTNL8, TRERF1, SCARA3, EPPIN-WFDC6, SLC5A9, EGR3, NEK2, KLHL25, TIPARP, ATAD2, CNGA4, SLC2A1, MTCL1, EVI2B, KCNK6, MAPK12, LDLR, ACAT2, IL2RG, HK2, VMAC, DCDC2B, MELTF, CILP, VWA3B, TMEM132B, MT3, CLCA2, C13orf46, HERC5, IGFBP7, NR4A1, XDH, FLT1, CARD10, KIF7, RHBDL1, LRRC56, ULBP1, RBM43, CORO2B, PLAT, CFAP46, DNAH11, KYNU, TENT5B, CACNB4, MLPH, FKBP5, KIF26B, TGM2, ENOX1, COX6B2, NME9, SPINK7, ABCC9, GPR161, CLCNKB, PHLDA1, SPRR1B, RGS20, MDM2, NECAB1, TICAM1, GARS1, ZNF296, EDA2R, SLC52A3, XYLT1, LY6H, PPDPF, CD69, EFHC1, NUCB2, HYAL4, TNFAIP2, SRPX, MID1, PPP2R2B, POLD4, CNIH3, EPHB1, CYP4F11, HS3ST3B1, CTSK, CYRIA, SPINK8, HUNK, H3C14, TRAF1, SCARF1, SCG5, FAT2, GPR146, SIAH3, POSTN, SPEG, EDA, CDH2, MILR1, SEC14L3, POU3F1, KIF18A, CYP27B1, FGFBP1, BCL10, IRAK3, TMEM63C, TM4SF1, TRIM47, SLCO2A1, SDC1, BBS5, SLC2A5, AKAP12, PBK, TET1, S100A8, ACSBG1, CADPS2, CENPP, TMEM86A, F5, PODNL1, FOXN3, ZC2HC1A, MYC, TTK, SLC26A9, SPNS2, PTGER2, CROCC2, SERPINI2, TMCC2, GALNT6, LOC122539214, NDUFV2, H1-4, ZNF365, CHST9, CDH11, MTUS2, CIMIP5, CREG2, ZNF704, MMP2, ARHGAP25, NANOS1, TTLL12, LGI1, DENND2A, KCP, TRPM6, TF, MANEAL, SLC6A14, CDH6, HYDIN, RAC2, ST8SIA1, EGR2, PYGO1, MYCL, CCL2, ZNF165, SPEF2, KLK10, ANKK1, JAM3, DEPDC1, STRA6, ASB9, SPON2, GPR132, OLFM4, RGS9, SMIM35, CACNA2D1, ETV5, RNF128, BTG4, NOTCH4, SLC9A4, LTF, UGT2A1, ACBD7, FYB2, VSIG10L, GGT7, CHRM3, PLPPR1, SPARCL1, MYO3B, PDE1A, CLDN10, IQGAP2, SLC10A6, HRK, MANSC1, APBA2, RUNX3, KLF12, RAP1GAP2, CNN1, FBXO17, LMO4, RHOF, ICAM5, RP1, RAB6B, NR3C2, CREB3L1, H3C8, UAP1L1, VCAN, IQCC, ALDH1L2, PTAFR, SLC16A13, VASH2, DYSF, OVCH2, SLCO1A2, FTH1, TMPRSS11E, BNC2, LGR5, ANGPTL5, CYSRT1, NEK10, INHBB, SEMA5B, TENM3, IER3, TIPE1, USP13, FTL, ITGA11, PLCD3, ALDH2, MND1, KDELR3, SEC14L5, RIN1, WFDC2, KCNK15, NMU, PECR, SHISA9, ANKRD1, FLRT2, KCNH1, CYP2A7, PTN, THEM4, C12orf75, SLC25A29, CARMIL3, GPC3, CXCL14, EFEMP1, CNTNAP3, C1QTNF3, AMPH, FAM110B, MAP6, ATP6V1B1, SCD5, COL1A2, SYNE3, DZIP1L, MFAP2, DNAAF1, SESN3, ODAPH, SLC25A10, BMAL2, FAM131C, PSG5, ARHGEF25, INPP5J, RAPGEF3, IRX5, CD14, UNC79, DACT2, ANK1, ARTN, NREP, PLCXD2, BEST2, CCDC3, GJA5, PIK3IP1, PPARD, SLC1A3, PAPPA, ARHGAP40, ABI3BP, SLC5A8, CCND2, TFF3, NLRP12, GPRC5A, CAMK2N1, LFNG, DEPTOR, TLL1, PDE7A, RSPH10B, CCDC13, PENK, CCDC68, APOD, LOC102725191, PCDH18, CARD11, ADGRB2, LRP8, TMPRSS4, CFAP95, GPM6B, SLC13A5, IGF1, LYPD2, CYP4B1, ANTXR2, TNFSF15, SEMA6D, SUSD4, CSGALNACT1, SLC16A12, SLC9A5, SNAPC2, ITPRIPL1, C5orf46, ACSL3, IFI44, CAPN6, ADGRA1, GRIP2, SKA1, ID4, PTGES3L, HSPB8, SLC3A2, CENPE, GJA1, BBOX1, ADH6, CXCL13, PHKG1, FAT3, TMEM106A, LRRC36, ADCY4, PGF, FOXI2, VIM, LAYN, GBP2, CDCA5, CAPN13, FGF9, RNF224, MTHFD1L, OVOL1, PADI1, ABCC5, MCM10, HAPLN3, SNTN, MORN3, ARRB1

Column: 41598_2018_19627_MOESM3_ESM.xlsx-S3_3R4F_48hrs_pFDR_05_FC_1_5-Unnamed_2
Caption: Supplementary Tables S1 to S12 and S14 to S20
Genes (1914): TGM2, C21orf58, SEC61G, SH3TC1, PDE5A, TEKT4, MT2A, ANK1, KCNA6, KRT78, FAM171B, SDK1, BBS5, DPYSL2, PODNL1, SIAH3, GAL3ST2, GSTA2, OVCH2, CXCL3, RNF207, ARHGAP6, VASN, ENTPD8, KLHDC8A, IPCEF1, VIM, TNS3, POLD4, SELENOP, OMD, LRRC66, PRC1, POU2AF1, LMO2, VASH2, CAP1, HS3ST1, TTK, SPRED3, PTGFR, DACH1, PRKCB, MXD1, LRP8, DYNC1I1, ID4, PAPPA2, FOXA3, TNFSF12, PRICKLE1, KIF20A, CCL20, SAXO2, CHP2, RARRES2, ZNF709, KDM8, OIT3, CLDN11, SLC52A3, AASS, SERPINF1, SUSD4, ICOS, ELFN1, C11orf16, SLC3A2, FAM131C, CNGB1, BLVRB, CARMIL3, ANGPT1, APOD, GCAT, GDPD3, TNIK, AK8, RAB9B, MRC2, OIP5, LRRC26, GPR85, PTGER2, RTL5, WNT7A, SERPING1, MMP13, HNMT, TTLL12, RGS20, SLCO2A1, FUT3, SPINK7, ARHGAP25, KLRG2, RNF150, SLC1A3, NMU, HROB, ZNF396, RAD54L, IL5RA, SQSTM1, RAP1GAP2, ID3, DYNLT5, UNC80, FILIP1L, RHOU, ADGRL1, EFNA5, CEACAM8, BEST2, IGFBP7, EIF4EBP3, HMCN1, EVI2B, SDK2, FAXDC2, TICAM1, PYGO1, ZNF185, CTSF, KCNC4, KCNJ16, PHLDA1, LPAR5, TLL2, ELOVL6, PTTG1, CROCC, SCUBE3, RSPH14, CNN1, TMPRSS11A, COL1A1, HJURP, MTUS2, CEACAM1, HILPDA, CCL22, NOS2, MAN1A1, EGFL6, ATP8A1, ADGRL3, PDK4, SMIM5, SLC2A4, PADI1, RAB7B, KCNK6, ADAMTS15, MCF2L2, HSD17B1, CACNA2D1, HSPA2, OR7A5, CNTN5, KIF26B, MANF, SLC13A5, LAG3, BMP6, ADAMTS7, CLCF1, CNTD1, HIF3A, SLC10A1, CYP2F1, SLC5A5, NR2E3, SULF2, SORD, BPIFB1, CEP55, TP53AIP1, TACR1, GRK5, CRTAC1, NEU4, KLF2, ANKK1, ADGRB2, MBOAT2, ADM2, PDGFD, ZNF296, NR1D1, CEACAM6, MXD4, PIK3R1, SLC13A2, NLRP10, POLN, NLRP14, LGALSL, CLCA2, SPRR1A, RBM43, HOMER2, IQUB, IGSF10, ATF3, RBM20, TPRG1, RHBDL1, GMNC, LAMB2, SSC4D, OASL, BCL2L15, HCAR2, MAP3K8, TMEM106A, MAD2L1, SKA3, GARIN4, CA11, LBH, EDA2R, STAC2, RAB38, TMC7, S100A7, DAPK2, SEMA3E, ABCC9, APOBEC3A, HSPB3, COL2A1, RDH10, FBLN2, CHAD, CNTF, ANLN, LINGO4, TGFB1, EPHB2, STK10, ZFP69B, TNFAIP6, TTC13, CCDC17, DDO, WDR86, TLE6, LRRC56, COL18A1, OR1M1, F5, NME9, CFAP52, HCAR1, TMPRSS7, SYNE1, GALNT5, PHEX, KIF15, PCDH19, EPHA4, RERG, SGCD, CDON, GALE, FTH1, EPSTI1, PRR15L, IL36A, EREG, EPPIN, TF, NEFL, FAM131B, ADM, NHSL2, AIFM2, SLC2A6, GADD45A, SRL, CIBAR2, KIF7, E2F2, KLK10, IRS2, KIRREL3, SERPINE1, TMEM86A, NGFR, DLC1, IL23A, KLHL41, NEGR1, GPCPD1, MFAP4, CFB, FLRT2, CFAP44, EPGN, ASB9, SFRP1, KCNS3, GMPPA, MAFF, SH3BGRL, ARL4D, LMO4, ST8SIA6, CRACD, PRODH, PROCA1, CDK1, NEXMIF, IL6, FAM219A, PTGES3L, TTLL9, CLDN8, CADPS2, PLAT, TPCN1, COL8A1, DOK6, NEURL1B, MAL, SRPK3, TSPAN12, OLFML3, NOTUM, DSE, HEY1, NTM, OAS3, ZNF365, GAL, HLF, MMP7, SH2D3A, IGFL2, MMP28, UMODL1, BPIFA2, GRHL3, TNFRSF10C, RCOR2, LIF, SSPN, SLC7A5, GLI1, DLG2, NHS, P2RY1, TRPM6, TTLL6, IL11, MFAP2, PTGES, LGR4, STEAP3, MCM10, ACKR3, NDUFV2, TRPC6, CKB, PODXL2, MYB, RNF128, CDC20, EMILIN2, EXOC3L4, DEGS2, ERICH5, SDSL, ELFN2, NIPAL4, SPARCL1, DAAM2, ATRNL1, NT5E, CDKL1, KDELR3, TENT5C, GDAP1, NUAK1, DRC3, SYNGR1, YBX2, ZG16B, FSD1L, ITGB7, TRMT9B, CARD9, TNC, H1-4, ACSS1, FLRT3, ADAMTS3, IL31RA, TGFBI, COL4A4, TNIP1, MAP2, IL2RG, UCHL1, BMP2, CENPP, IGFBP3, CYP51A1, PHLDA2, ROBO1, VEGFD, RAB6B, ISG15, SPEG, H3C8, PBK, PWWP3B, IL1A, SERPINB2, H3C2, DGLUCY, PLK3, MILR1, TMEM64, S100P, SLC50A1, EDIL3, DEPTOR, CREB3L1, UNC5B, CHAC1, SULT1E1, BRINP1, SV2C, SLIT1, AMPH, ADH1B, ZNF704, CYP2A7, MKI67, SLC38A4, USP13, CCDC3, SDF2L1, AURKB, AEN, CCDC80, H2BC14, FHIT, MYO7A, TGM1, KREMEN2, ALPK2, EFCAB12, DCDC2B, CSTA, PLAUR, CYYR1, CLCNKB, HPGD, MMP19, PPARD, COL3A1, NCKAP5, SLC26A9, DCHS2, NEXN, SPTBN5, H1-0, IL17C, SPATA12, PDE8B, ZNF385D, DLGAP5, FGF2, PTPRH, PLCXD2, NPIPB11, IGFBP5, ANXA9, GPR162, CMTM7, ACSBG1, MYCN, SLC34A3, CAPN6, LMNTD1, GLI2, DSCAML1, TMEM132B, ALPL, CSGALNACT2, CKAP2, PTPRZ1, STRIP2, PITPNM2, LRP4, MTHFD2, LY96, TNFAIP3, FIBIN, STOML3, VNN1, SPC24, KYNU, RAPGEF3, ARHGAP28, GAS2L2, EPHA7, OR7C1, FOSL1, KIF18A, CALHM5, IGF1, TMEM63C, PORCN, LRP1B, ANK3, CCDC190, COQ8A, KIF4A, GEM, GPR37L1, LRRK2, GASK1B, TFPI2, CENPF, HSPB1, ATOH8, APBB1, TMPRSS11E, SLC9A3, TIPE1, TAGAP, RNASE1, IL19, IRX5, MRAP2, HRK, ADCY4, GALNT3, BTG4, MDK, CCN2, TNFSF9, COX6B2, CFAP73, IGFBP6, THEM4, HEG1, SCN1B, PECR, SPOCK3, FRAS1, GPC3, CNTNAP3, GRB14, APBA2, KMO, TM7SF3, DKK1, ZDHHC14, SLC5A9, CEACAM19, FAM107A, TMEM213, SMIM35, CAMK4, LOX, PAMR1, SECTM1, GOLGA8G, HMGA1, CPVL, WNT3A, DYNC2H1, ADAMTS12, LIFR, CYP2A13, LHFPL2, CENPE, ADCY2, ROPN1B, PTAFR, SLCO4C1, TFDP2, CCDC102B, LGR6, CACNA1D, POLQ, CDCA5, LDLRAD1, RPS27L, PPDPF, NEURL3, ACTBL2, ZNF124, CDC45, HR, YPEL1, ADTRP, ABCD1, SLC7A11, SLC9B1, KCNMA1, CXCL8, RIPOR2, SNCAIP, USP46, ANPEP, CNGA3, SDC2, SH3RF3, CYP24A1, CYSRT1, MB21D2, SOSTDC1, CH25H, SLC22A17, RSPH10B, PIF1, LRRC39, PTN, CTSV, ACP7, FSCN1, PNMA8A, USP51, PPM1L, KDR, HES5, CHRM3, PLPPR1, MCTP1, MMP9, TXNIP, FKBP5, CAPN9, CTSB, ROBO2, EPHB6, SMAD9, TRO, VMAC, CFAP221, FAT3, SLC16A14, NR3C2, PNMA6A, TMEM26, MTHFD1L, HS3ST6, STARD9, TIMP1, COXFA4L3, CLEC7A, PRSS3, LMOD1, ALDOB, C6, GNG4, MLPH, CRCT1, FSIP2, UGT8, TRIB3, HAGHL, HK2, KIT, HEPH, CD86, TYMS, TGFA, ANKH, CHI3L2, ERRFI1, RTN4RL1, ALKAL1, PCK2, PPP2R2B, POU3F1, ARHGEF25, ATP6V1B1, ATP10A, ELMOD1, NPSR1, RHOC, ANKRD18B, TUBA1B, CAPS, IL17RB, KATNAL2, RORC, SCD5, MYOM1, MT1X, PCDHB1, IRAK3, GPER1, SPON2, SCNN1B, KCNK15, RAB32, IGFL3, HOOK1, TNFSF4, PLXDC2, GLT8D2, ASF1B, SH3GL3, ODAM, DACT2, KLK13, GSTA4, BCL2A1, MMP12, CDHR4, ALDH2, SPATS1, KCNK5, NAV3, LDLRAD4, GLS, ABI3BP, ST8SIA4, CAMKK1, HSPA6, SQOR, WDR49, RASGRF2, DSG2, CPS1, HSD11B2, FAM47E, ALDH1L2, ZFP36, RNASE7, ECM1, STRA6, PRRX1, FERMT2, RELT, EIF6, KBTBD8, TROAP, PIK3IP1, SLC16A13, COL21A1, GPAT3, TRAF1, OSBPL6, ADH6, CECR2, UGT1A7, MYLK, MMP1, PALM2AKAP2, PDCD4, CELF2, SALL2, SPEF1, COL4A5, GGT1, HMGCS2, GCHFR, CCDC85A, FAR2, NEK10, TMEM232, GRAMD2A, SPNS2, ANOS1, TUBB, C22orf15, GDF7, FAM13C, ZNF20, SCPEP1, CYP2B6, PLAU, ADH1C, SACK1A, CCNB1, ANG, ACBD7, KLF12, NCAPH, FBXW9, MELTF, ARL4A, HERC5, F2R, SPIN4, TET1, UGT2A1, SHISA2, SNAPC2, ADH7, TMEM45B, HS6ST1, DCLRE1C, JAM3, ELOVL7, CFAP157, CYP27B1, HGD, ALDH1A1, FEZ1, CD69, AGR2, GOLT1A, PDE1C, LTF, NUCB2, SCG5, CCDC78, IL33R, APBA1, MMP2, AREG, ABCC6, KCNF1, TNFSF14, AKR1C1, ISG20, FAM53A, BTBD3, RINL, ITGAV, TMPRSS3, CORO2B, CFAP95, PLEKHG2, ZNF780A, AGMAT, DTHD1, DNAH11, RUNDC3B, CHRNA6, RGS9BP, DNAH3, SERPINB13, BEST4, IL24, THBS1, ACSM3, NDC80, TNFSF10, ADAMTS9, TESMIN, TLL1, GHR, CSRNP3, INPP5J, BFSP1, PCSK1N, CARD11, CCDC180, MCIDAS, GSTM2, FERMT1, DENND2A, SH2D5, MAP4K4, TRIM9, SMTN, UPP1, CEACAM3, INSYN1, FTL, ARHGEF4, CHST9, DPP10, GGT7, P2RX6, FSTL3, FAM20A, CSRNP1, PDE7A, MTCL1, WNT16, UGT1A8, LRGUK, FIGN, MYO1C, ABCC5, ADAM12, DACT1, RIPOR3, BOC, CD38, SLC6A16, CNGA4, CDH11, MUC5AC, DIO1, ABCA13, NLRP12, PEX5L, SHOC1, EMP1, IL1RN, CDH6, DNAH1, VTCN1, ARHGEF33, SAA1, MMP3, RNF103-CHMP3, CYP4Z1, ETV5, RAB3B, COL4A6, PAPPA, LRTOMT, CCDC13, CYP4F11, LAMP5, SLC10A5, ESCO2, PLLP, HTR7, MID1, C11orf52, CD14, H1-2, IL1R2, SKIDA1, SLC9A2, GPR83, TRIP13, EFS, LRRC71, TCHH, ADORA2B, ABLIM3, CXCL13, G0S2, CCDC187, ARRB1, ZNF488, MAFB, RNF157, ROPN1, TMSB10, HS3ST2, PHLDB1, NR4A1, AGBL4, EVA1A, TSPAN2, CIMIP2B, DTL, RASSF4, METRNL, LRP5, ALDH1A3, CDCA2, ITGA4, VWC2L, TCN2, IL1B, ZNF69, NGB, CDH2, MAPK12, MAP6, SLC25A29, IL7R, SERPINA5, SPAG17, TRIM55, JMJD7, FADS3, GSTA1, ZNF165, RBMS3, CPLANE1, LFNG, TINAGL1, FLT1, ICAM1, CXCL14, CHDH, GLI3, RP1, COL22A1, OTOP2, CSF3, RARB, EDA, ANKRD18A, BCAM, LAMC2, SLC4A8, NWD1, PSG4, CRYM, FAM111B, VSIG10L, ICAM5, EPAS1, SPINK8, P2RX7, ERV3-1, PLCB4, NLGN4X, HHLA2, CCRL2, NEIL3, SLC10A6, DPYSL3, UNC79, CA2, SCN2B, DIAPH3, STEAP1B, HOXB1, HSD11B1, ZC2HC1A, ZMYND12, SCG3, E2F1, LSAMP, DNAH5, TPM2, FAT2, MSMO1, DUSP5, CDC25B, CD4, OLFML2B, LMO1, ARSI, RUNX3, LAMA3, CNTN1, MROH6, HUNK, PPP1R16B, PDZD4, SFN, KLRF1, TGM7, IRAK1, EHD2, SALL4, MYD88, PAK5, AQP7, CRIP1, KNL1, PTCHD4, AQP4, FZD2, SLC2A5, CDKN1A, ASNS, SELENOW, REN, NOX1, DNAJA4, CCDC68, KIF21A, PSAT1, SEMA7A, PRR5L, SLC16A12, MYCBPAP, TUBA4A, DNAH2, GNMT, BTBD19, BUB1, TUBA1C, C7orf57, CXCL2, TENM4, MAPK4, RSPH9, TFF1, HMOX1, SCGB3A1, SYTL5, NKAPL, GPNMB, TYMP, ACAP1, TRERF1, CAPN13, EGR3, MAPK11, BCL10, CYP4X1, CFAP43, SYT7, NUF2, HSD17B13, MTURN, NOTCH4, PDE1A, DCST2, NUSAP1, LYPD2, EYS, PTPRD, SH2D1B, TUBB6, CREG2, JOSD1, POU2AF3, NFASC, SULF1, KIF2C, SLC6A2, PRR29, FOXM1, EFHB, FZD7, PAPLN, CES1, ABCA5, FYB2, MXRA5, IRX6, GRM7, S100A8, ASPM, RND1, FABP12, TENM3, FAT4, ADGRF1, S100A4, PRLR, MTFP1, RGS9, KIFC1, PLK4, QPCT, CAMK2N1, MYCL, UAP1L1, SPRR1B, RET, TFRC, PRKAR2B, JAG2, PCDHGA10, SDC1, DOCK10, DMRT3, FBXO17, MND1, LRRC18, ALDH6A1, DYNLT4, CYP2A6, PROS1, TIMP3, DPP4, RNF224, TIPARP, KLHL6, PAPSS2, RNF223, ADAMTS1, RPS6KA5, KLHDC7A, MMP10, SHF, C5AR2, CACNG4, PXMP4, AMOT, GTSE1, HDAC5, CCNB2, MYOT, DUOXA1, TEKT1, TMCC2, SAMHD1, PLEC, CLIC5, GPR132, CYP26A1, ABCA12, KNDC1, TFEB, PLPPR3, HCN4, PHKG1, ACAT2, RNF152, CKAP2L, SLC22A4, LDLR, CFAP70, FGFBP1, PENK, BCL3, ERMN, DRC12, RASD2, KCP, PSAPL1, TNFSF15, DNAAF6, SCARA3, KLK6, LMNA, SLC2A1, GDF15, GAS6, DCDC1, MYRIP, LY9, FOXI2, FOXRED2, SELENBP1, TRHDE, MALL, FST, PLEKHS1, PRDX6, ATAD2, FXYD5, PDE4C, UNC13D, COL5A2, CDHR3, NFKB2, PLEKHN1, FAM216B, AKAP12, SMOC2, PAG1, FN1, CFAP107, BEST1, PCDH7, MMRN2, CERKL, MOCS1, LRRC17, TNS1, PLEKHD1, SVOPL, KIF24, CSGALNACT1, VWDE, AGBL2, LEF1, SPARC, TMEM156, MANEAL, PDZRN4, HKDC1, MANSC1, ELN, IFITM10, SLC40A1, EPHX3, LRRC36, DNAJB13, PLK1, DNAI1, ULBP2, HECW2, PLXNA4, RFLNB, CIMIP5, ODC1, PTPN22, CCDC81, EFHD1, NPNT, RARRES1, ARHGAP40, PPM1H, GJA5, TNFRSF11B, TRPV6, ACSL3, SNED1, CFAP69, SEMA3B, SEC14L3, CYP1B1, GPR161, LRRC46, TMC1, HS3ST4, WIPF1, CLMP, TREH, LYZ, WNT4, SLC6A14, SLCO1B3, VSIR, POSTN, TRAF5, SCNN1G, OAS1, ODAPH, HRH1, BMAL2, C1QTNF3, PCSK6, CALD1, KLK12, SEMA6A, C10orf67, HSH2D, CFAP47, KLF4, PCDH18, CHML, MAPK15, IRAK2, DZIP1L, TNFRSF10A, CCND1, PIWIL2, COL1A2, MB, PSG5, S1PR5, INHBB, SVOP, CLDN10, SLC8A1, SEMA6D, FAS, MDFI, PTPRQ, CNTNAP2, PALMD, SLC23A1, RASAL1, PDP1, MDM2, MFSD2B, CYBRD1, SLC29A1, CYP1A1, AQP10, RETREG1, GRIP2, SAXO1, TIAM1, CCDC74A, LGI1, DOK7, CENPI, GALR2, SLCO1A2, DRAP1, CD55, CDH13, FNDC4, TLR4, TCF4, RHOV, TENT5B, P3H2, TOP2A, CILP, MAN1C1, TPM4, BIRC3, KLHL25, GJA1, AKAP6, SH3BGRL3, FOXE1, WFDC6, SLC5A8, TSPAN7, REEP1, ATP1B3, SNTG2, ELAPOR1, IER3, CCNA2, GTPBP2, TMEM37, TCAF2, PSMC3IP, CDC42EP2, BEND5, MYC, CIT, SESN3, S100A12, OGFRL1, PLEKHB1, DEPDC1, CSF2, PLA2G4C, DSC3, ZNF442, MYRF, TMEM212, CYP4B1, GULP1, STK36, KCNA2, RRM2, ULBP1, SNTN, CSF1, FGFBP2, PCYT1B, DNAH12, KCNH1, CLU, GPR155, NRP1, SEMA3D, WNT10A, SLC7A8, CDH24, APOBEC3H, INPP4B, RASGRP1, ARRB2, NEK2, XYLT1, SEC14L5, ANKRD1, ZMYND15, SHE, APELA, MYBL2, EGLN3, TNNT1, C11orf24, DUOXA2, ITGA11, SDCBP2, GRM5, MICA, SLC47A1, C12orf75, APOB, FLNC, KRT40, CARD10, PNPLA3, KCNAB2, NID1, VCAN, PCDH9, PRDM1, XDH, CEMIP, ABCC3, PHYHIP, RHOD, IL36RN, IL36G, STC2, ARHGAP30, CSPG4, EFHC1, FMO5, SLC47A2, ENOX1, MYO3A, GJA4, PLA2G4E, SERPINI2, SOCS3, IDO1, TUBB2B, ADGRA1, WDR54, HBEGF, ROR1, BDNF, LRRC59, ZNF853, KRT23, AOX1, NKAIN3, HYDIN, KRT4, BTNL8, SYNE3, CCL2, AJAP1, PANX2, MICAL2, PPARGC1A, SERPINB11, DMRT1, TNNI2, NMB, BRME1, FOXI3, CYRIA, SCGB2A1, SCD, BTNL9, PALM3, PRSS22, SHISA9, ADAMTSL4, CIMIP6, ABCC4, SAMD5, ARHGAP11A, SYT8, ARRDC2, DEFB1, ZNF628, PTGS2, SPRED2, TFCP2L1, OTUB2, VWA3B, BBC3, ODAD2, RNF182, CRYBB3, LRRC74B, C5orf46, LRRC4C, LETM2, GAS1, KCNB1, KIF14, SCGB1A1, TMPRSS4, MACROD2, RASAL3, ERO1A, PIP4P2, ADH4, STK32A, CBLC, EFEMP1, SYNGR3, TEKT2, ENPEP, PTPRS, DNAI2, CAVIN2, GALNT12, SPDEF, ANGPTL5, ACACB, RPTN, ARK2C, LGR5, TRIM47, CDC20B, ZBTB16, MPPED2, SLC9A9, ZC3H12B, H3C14, GPRC5A, ETV4, AMTN, PPP1R18, COL4A2, DOC2A, MPP2, MBOAT1, WNT5B, ADAM22, GBP2, FAM110B, MEF2C, COL5A1, UBE2C, HMGA2, PALM, DDX60, SLC46A3, DUSP7, TM4SF1, HAPLN3, SHISA6, SCHIP1, SHROOM1, PLCD3, MCAM, ANKUB1, SELP, LIMS1, LPXN, FOXN3, S100A9, HYAL4, PSTPIP2, SHISA8, RSRP1, PRICKLE2, SOX6, OLFM4, TNFRSF12A, SERTAD4, PLEKHF2, KIF18B, TRIP6, PRSS8, NKX1-2, DDIT4L, SPRR3, DMD, CCNB3, FEZF1, SCEL, ATP13A5, SLPI, ADAM19, ROS1, MS4A8, KRT5, CXCR4, PLPP6, SLC16A11, CDH23, CHI3L1, SLC25A36, ANKRD22, H4C1, GPR146, DDIAS, HMGN3, NOX4, SCN9A, DNAH7, TMPRSS11F, CAPN14, SLC26A2, EPPIN-WFDC6, ERCC6L, ZBED2, TMEM92, CD63, EFCAB6, ALOX15, SLC16A4, CPA6, ARHGAP33, COL4A1, LY6K, CLDN14, GALNT18, NAMPT, C19orf33, DGKG, ZMYND10, TMC8, MT3, HOPX, RAD51AP1, AXL, CDC25C, PRKN, FBLN1, FLACC1, NPR2, HLA-G, BBOX1, HMMR, PKIB, ITPRIPL1, RHCG, RSPH10B2, CFAP65, ABCG2, TMEM67, PRRT2, MGAT3, DYNLRB2, SLC4A4, LMO7, SLC6A15, OVOL1, HDAC9, NCCRP1, TMCC3, SOX5, LAYN, ANGPTL4, CNNM1, CUX2, ADARB2, NECAB1, HEATR9, ATP2A3, SESN2, NRG1, CEACAM7, FABP5, ECRG4, NCAM1, SPEF2, EGR2, SYT2, WFDC2, CLXN, GADD45G, NCAPG, CD36, FGF9, BUB1B, TTC21A, FGFR3, ZNF648, PRKCA, CEACAM5, EPHX2, DNAH17, TNFAIP2, CNGA1, LOC102725191, CEP15, GIPC2, KRT33B, MSLN, TPM1, PRSS12, PJA1, OLFML2A, PLEKHG4B, F3, PCP4L1, SEMA5B, MRGPRX3, NREP, SCN4B, DPY19L2, SPRY4, LMCD1, ITPRIP, MTMR10, DNAH10, SCARF1, EEF1A2, TMBIM1, IQCC, HS3ST3B1, STXBP6, CFD, COLEC10, RELB, PADI2, G6PD, LY6H, GPX3, EPHB1, HTR3A, FGF1, HEYL, C14orf132, ST8SIA1, S100A14, RAC2, C1QTNF12, SOX15, SLC7A2, SEC11C, PON3, IQGAP2, TMT1A, NUDT17, ATP12A, ALOXE3, CTH, DNAAF8, LMNB1, SLC25A10, MYEOV, SLC19A1, TMEM45A, ANTXR2, DCLK1, H3C3, FOSB, STC1, MYO3B, SKA1, CCND2, NTAN1, LTB4R2, SLITRK6, PPP1R3C, ID2, CHPT1, GPM6B, MEGF10, PPP1R14B, BIRC5, HYLS1, ARTN, BNC2, MORN3, PGF, IVNS1ABP, MAMDC2, DRD1, ZNF703, CNIH3, PPP4R4, SLC9A5, GXYLT2, TMPRSS11B, PIMREG, CYP4F22, LCN2, TMOD1, ABCD2, HCLS1, NTRK2, SH3TC2, PRRG4, VAV3, VSNL1, DNAH9, INF2, RBP1, IVL, GPR37, LYPD1, RASSF2, B3GNT8, CRYBG2, NANOS1, CFAP46, COL6A6, RASL11B, KRT6B, DNAH6, UBQLNL, SLC28A3, PEG10, SLC9A4, SLC11A1, MUC20, IFI44, HSPB8, SRD5A3, CPQ, SRPX2, NINJ2, COL12A1, DLL1, AADAC, TFF3, YPEL2, SLC16A9, RIN1, SLIT3, DAPL1, NHLRC4, KCTD7, RGS4, DUOX1, CTSK, AZU1, DIRAS2, NCF4, PRKAR1B, POC1A, LOXL4, CFAP299, RHOF, PITPNC1, GALNT6, SPINK1, AQP1, PPP1R15A, UBXN10, TMEM190, IL16, KCNJ5, CYP2W1, KIAA2012, AXIN2, GJB6, FBXO15, KIF19, C4BPB, CACNB4, S100A16, SGTB, VEPH1, INPP5D, LAMB3, PHLDB2, DUSP4, GPSM1, DNAAF1, H4C9, APOE, MLKL, SRPX, VRK2, TTC16, PDE11A, DYSF, NRTN, KRT75, IL12A, ZNF652
